Gene lists read by software from the paper's tables and supplementary files (Rummagene). Names were converted to human gene symbols, whatever the organism studied; row order is not kept.

Genes (7): HLA-A, HLA-B, HLA-C, HLA-DPB1, HLA-DQA1, HLA-DQB1, HLA-DRB1
Column: fgene-12-675860.nxml--Unnamed_0
Caption: DPB1, and DQA1 and cancer (overall and for individual cancer sites) are summarized in **Table 2**  Association between homozygosity at HLA class I loci and class II loci and risk of all cancers in Caucasian participants within NCI genome-wide association studiesClass I locusHLA-AHLA-BHLA-CClass II locusHLA-DRB1HLA-DPB1HLA-DQA1HLA-DQB1

Paper: PMC8371526
